Paper: PMC10588645
Gene lists read by software from the paper's tables and supplementary files (Rummagene). Names were converted to human gene symbols, whatever the organism studied; row order is not kept.

Column: fimmu-14-1251034.nxml--Genes
Caption: the DEGs in erosive disease. A manual curation of the top ranked genes ( **Table 3**)  Top differentially expressed genes identified in erosive rheumatoid arthritis patients (n=26)Up-regulated genesHSPA1BHLA-DQA2KLF14IL18RAPCMTM1ST6GALNAC6ENSG00000260861ZNF665GSDMAGPA33Down-regulated genesNALF1LARP6PRRX1RAB3BAHNAK2PAPPARND3CPEB1UCHL1CDH13
Genes (20): RPP21 PITX1 KRTCAP2 CCL7 OMG MMP2 KCNK17 GDF15 CSF3 MLXIPL COQ8A CCDC80 COL26A1 BCO2 UCHL1 CAGE1 CCDC154 TMEM233 SEC31B AKR1C1
